Paper: PMC11848606
Gene lists read by software from the paper's tables and supplementary files (Rummagene). Names were converted to human gene symbols, whatever the organism studied; row order is not kept.

Column: ADVS-12-2406220-s001.docx-0-Gene
Genes (30): SLC38A1 SLC38A9 SLC25A38 SLC6A14 SLC1A4 SLC1A1 SLC15A3 SLC16A10 SLC38A7 SLC36A4 SLC25A15 SLC3A1 SLC6A20 CTNS SLC15A4 SLC7A6 SLC66A1 SLC6A18 SLC1A5 SLC25A13 SLC36A1 SLC7A11 SLC38A10 SLC17A8 SLC43A2 SLC7A7 SLC25A22 SLC6A7 SLC3A2 SLC38A8

Column: ADVS-12-2406220-s001.docx-0-Gene_1
Genes (30): SLC7A10 SLC38A2 SLC7A9 SLC6A17 SLC25A18 SLC1A6 SLC7A1 SLC1A7 SLC32A1 SLC6A15 SLC7A5 SLC6A19 SLC43A1 SLC7A13 SLC6A5 SLC25A12 SLC17A6 SLC17A7 SLC1A3 SLC38A3 SLC7A8 SLC7A2 SLC7A3 SLC36A2 SLC7A14 SLC38A5 SLC1A2 SLC25A2 SLC38A4 SLC6A9

Column: ADVS-12-2406220-s001.docx-3-Gene
Genes (16): RTN4IP1 SLC3A2 SLC25A13 SLC7A11 SLC38A1 SLC1A4 SLC43A1 SLC15A4 SLC7A5 SLC36A4 GAPDH SLC1A5 SLC66A1 SLC25A22 SLC16A10 SLC6A20
